Source: Rummagene, which extracts columns of genes from supplementary tables. Genes are given as human symbols even where the study used another organism, and not in the table's order.

Genes (6): COL1A1, COL1A2, COL3A1, COL5A1, GAPDH, RPL32
Column: fvets-08-772658.nxml--Unnamed_0

Paper: PMC8764314
